Paper: PMC8630618
Gene lists read by software from the paper's tables and supplementary files (Rummagene). Names were converted to human gene symbols, whatever the organism studied; row order is not kept.

Column: Data_Sheet_1.docx-4-Primers
Caption: 2021, and diagnosed with type III BA according to the criteria described in the **Supplementary Material**  Click here for additional data file
Genes (7): TGFB1, GAPDH, KRT19, IL13, ACTA2, COL1A1, IL33
